Paper: PMC8474617
Gene lists read by software from the paper's tables and supplementary files (Rummagene). Names were converted to human gene symbols, whatever the organism studied; row order is not kept.

Column: main.nxml--Gene
Caption: 7, while 20 proteins were significantly downregulated after amitriptyline (represented by Log(p) ​> ​1.13) (**Table 8**)  All significantly differentially down-regulated proteins in the non-responders cerebrospinal fluid (CSF) proteome post treatment according to Log fold change (LFC) ​≤ ​−2, False discover rate (FDR) ​< ​0.05 (represented by Log(p) ​> ​1.13) in order of LFCADARB1HSPA8MASP1TAFA5TFCNTN4NTNG1CNTN6SEMA3GACTBL2EPHA5MAN1B1MAGGPNMBSPTA1ADGRB1
Genes (16): EPHA5 GPNMB CNTN4 MAN1B1 ACTBL2 HSPA8 SEMA3G ADGRB1 NTNG1 MASP1 TF TAFA5 ADARB1 CNTN6 MAG SPTA1

Column: mmc3.docx-0-Gene
Caption: Multimedia component 3
Genes (160): SPTB CST6 AK1 HBD NLGN2 RTN4R ANGPTL7 LAIR1 ANGPTL2 FCGR3A RTN4RL1 EPB41 CAMK2A SIGLEC14 PPT1 MSTN SLC4A1 SIAE GC CHID1 APOF HBG2 MYH7 RAN CAT GGT7 SSC5D ZP2 SPEN PRPS1 CLN5 GALNT2 S100A9 ICAM5 PGRMC1 PRDX6 DLD SLPI BCHE GSTP1 SNED1 BST1 PROC HPR PENK KIAA0319 ATP6AP1 PSAT1 SEMA4D ENO1 ADAMDEC1 LAMC1 PDIA3 SERPINA1 APOC3 NEB ANG CGREF1 TMED7-TICAM2 BGN SEMA6A CUTA MKI67 BPGM S100A6 AGA ARHGAP5 SLC39A10 EFNB1 HBB CBLN3 ATP1B1 CSPG4 IL1RAP CFP PLD4 HSP90B1 EFNB2 C2 CA1 MAN2A2 EPHB2 APOB CA2 PNP CACNA2D2 MSN IGFBP3 OSCAR SMPDL3B CTSF FSTL3 MSLN ELN C1QTNF4 ALAD MXRA8 VCAM1 PLOD3 EPB42 NRP2 LFNG PROZ NME1 SCN3B COCH CXCL16 CKM ABI3BP FGFR3 CALM3 PPIA MGP PODXL2 PPIB COL4A2 PGAM1 FOLR2 ST13 PSAP PCDH1 NTRK3 SYNE2 CPN1 ACTN2 PEDS1-UBE2V1 ANTXR1 COL6A2 F13B CALY COL15A1 PAPLN SCG5 NAGLU KIT TTN MST1 KIAA1549L EIF5A2 TMEM132D COMP CRP ANK1 LTF PCSK1N HBZ CBLN2 ADGRL3 CA3 ICAM2 CAMK2B LEPR CRELD1 BLVRB APOM DGCR2 TYRO3 EPHB6 ALDH1A1 VIM

Column: mmc4.docx-0-Gene
Caption: Multimedia component 4
Genes (217): OAF SHBG GAP43 WASHC2A MLEC CSF1 WBP2 LIPA RYR3 AEBP1 GAA CHRD PVR CDH5 TAFA5 CHGB GPR37L1 FCGR2A GPNMB GALNT18 F9 PCDH9 CELSR2 MANBA GANAB ST6GAL2 MAD1L1 LRP11 NID2 AHNAK2 SPOCK3 SPOCK2 FRRS1L ADAM11 LRRTM2 PROCR DCC GASK1B IGF2R SPRING1 GLG1 LMAN1 SLITRK5 CNTN4 PCDH17 COTL1 BTN2A1 PRL CFHR3 L1CAM DLK2 ENPP5 HSPA8 TMSB4X SLC5A5 ADAMTS4 CLSTN3 XYLT1 CDH18 GOLM1 STC2 PCDHAC2 IGLL1 MACF1 FBN1 SFRP4 THBS4 TXN GALNT7 DNER TAGLN SST BCAM CDH10 TMEM132C ROBO1 C1QTNF5 NUCB2 SCRG1 EFNA1 PLD3 PPIC PLXDC1 ADGRL1 CNTN3 FUCA1 CHL1 PRG4 NPDC1 ITIH5 CDH6 ADGRB2 MASP1 CSTF3 HS6ST3 NRXN3 ST8SIA3 SPTA1 GDA LRP1 ADARB1 FSTL4 WFDC1 WFDC2 RNASE2 SORT1 MAN1B1 QSOX2 CD200 NXPH1 MEGF8 TNR SORCS1 DIPK1C CHAD NCAM1 JAM2 PTPRN FAM20C MINPP1 QDPR ADGRB1 SMOC1 TGFBR3 SEMA3G C8G B3GALNT1 CNTNAP2 GPC1 NPTX2 NRP1 PTPRK ACTBL2 NDRG2 CXCL12 CCL14 KIAA0319L RYR2 MRC1 ITM2B FGFR2 GALNT6 TF VSIG4 H1-2 EIF2S3B SEMA6D LCP1 B4GALT1 CDH11 MRC2 PARK7 CTSS NAXE ERAP1 LAMB2 MT3 TMEM132A C1QA DDR1 PITHD1 HEG1 ZNF511-PRAP1 SELL GOLIM4 ALB TTC7A CNDP1 NPPC LGMN THBS2 SERPINE2 NPTN NPEPPS SHISA6 SPINK6 FUCA2 HEXB MAN1A1 TPM4 SPTBN4 DBI FHAD1 BASP1 CANX CHRDL1 CCK PCDHGC5 XXYLT1 CHIT1 GOT2 ASAH1 CCN2 IGSF21 TMEM59L FSTL5 CLIC1 GAS6 PLOD1 PTPRN2 HYOU1 CA4 GAPDH SELENOM UNC5C CLSTN2 MAG ATP1A2 PRCP FAT2 NTNG1 GDI1 GOLM2 MGAT1 EPHA5 CNTN6 CTSO

Column: mmc2.docx-0-Gene
Caption: Multimedia component 2
Genes (126): CD81 NID2 PCDH7 ADARB1 SGCE BASP1 LOC102724971 ICAM2 NDRG2 XYLT1 QPCT NTRK3 IGF2R MANSC1 EFEMP1 IGSF8 TAFA1 COL15A1 MMRN2 ALDOC STMN1 CTSL ITM2B F9 SELENBP1 CA1 PRDX2 PTPRN NAGA ATP6AP2 GAPDH NRXN1 DPP6 MKI67 PIK3IP1 ENDOD1 PPIC NOTCH3 PTPRN2 FCGR3A LEPR ABHD14A-ACY1 TFRC NPTN MRC1 GGH RTN4RL1 MACF1 CA14 FRZB AGA PRELP SPON2 MSLN HBD IL1RAP CDH5 SDF4 ENO1 SLC39A12 B3GALNT1 ACTBL2 LSR EFNA5 CD248 FCGR2A SNED1 FBN1 PILRA HSP90B1 HLA-C MAG EFNA1 MSN MASP1 PKM CADM2 MINPP1 WASHC2A HBA1 SHISA6 BSG SSC5D GPR37 NCAM1 GALNT2 YWHAG SIAE DBI AXL ART3 CPN1 SERPINA10 NUCB2 CBLN1 MLEC KIT CRP FRRS1L CALM3 PSAP CAMK2B HGFAC CD200 C1QTNF4 GRIA4 SEMA4B PROZ GAP43 CSF1 GOT2 PENK COL6A3 YWHAZ SAA1 GSTP1 GOT1 ADAM11 CA4 NRXN3 MST1 WFDC2 ELN H2BC15 TXN IGLON5

Column: mmc1.docx-0-Gene
Caption: Multimedia component 1
Genes (286): QSOX2 FOLR2 GDI1 B3GNT2 ICAM5 F13B GPC1 BST1 LTF CGREF1 SEZ6L2 CLSTN2 SECTM1 FSTL5 PDIA3 GAA ST8SIA3 MOG GOLM1 ADGRB3 CTSZ PRG4 HEXB VIM HSPA8 NTRK2 PLD4 IGLL1 ESAM SPTBN4 SORCS1 MT3 MEGF8 MEGF9 C1QTNF5 NTNG1 CCK ENO2 CYTL1 LAMB1 FHAD1 ALB IL6ST MYOC IGF2 IGFBP5 CST6 TPM4 ANGPTL2 C1QA CALY CHST10 DDR1 ZP2 SELENOP APOM CRISP3 PVALB TNFRSF21 DCN RGMA GALNT1 GASK1B C1orf56 CAMK2A PCDHAC2 CXCL16 GPNMB KIAA1549L SRGN FAM20C HYOU1 HLA-A ADA2 CCN2 SMOC1 OLFM1 DLK2 PZP DSC3 REG1B PRDX6 PGAM1 FETUB TMSB4X XXYLT1 SEMA6D EPHB2 TAGLN CFHR2 GAS6 GNS OAF TXNDC17 NXPH1 CD163 TALDO1 CNTN6 KIAA0319L ANPEP CD5L IGFBP3 APOC3 THBS4 NECTIN1 HS6ST3 FBLN7 SOD2 CDH6 TF S100B FUCA2 EFEMP2 EFNB3 HEG1 OSCAR PIEZO2 NRP2 FBLN2 GPR37L1 LRP11 DSC2 GANAB GRN SHBG PSAT1 C4BPA FABP5 CLEC11A PRCP PCMT1 CDH15 MGAT1 MAN2A1 HEXA ITGBL1 PRL PITHD1 FSTL3 EPHA7 CXCL12 LINGO1 SORL1 PCDHGC5 CANT1 PLBD2 SHISA7 CFP B4GALT1 CRELD1 FAT2 APOB JAM3 GOLM2 CPVL MGP SLC3A2 CACNA2D2 EFNB2 SELL ITIH4 LYZ CDH11 VCAM1 CARTPT SCN3B RTN4RL2 LTBP1 LAMC1 ST6GAL2 SH3BGRL3 TREM2 STC2 LAMP1 CUTA HABP2 C2 JCHAIN RTBDN LIPA SERPINB6 MXRA8 DIPK1C SYNE2 LTBP4 TMED7-TICAM2 NRP1 GOLIM4 CHL1 CD99L2 ITIH3 HPR PCDH1 PCSK1N MRC2 ADAMTS4 CLN5 ICOSLG PLXDC1 THBS2 ADGRB2 SLPI CHI3L2 NENF SHH C1RL LFNG CLIC1 BPNT2 PLD3 PLXNB1 FUCA1 SEMA3G SPINT2 EXTL2 S100A4 GALE TYRO3 SEMA6A LDLR DNER CD99 TTN MSTN PCDH10 PCDH17 LGALS1 PCDH9 FSTL1 GALNT16 EIF2S3B NLGN2 SPINK6 MANBA ADGRL1 CCL14 SCG5 CNTN4 SLC39A10 DCC CFH LTBP2 COL14A1 PLA2G15 TWSG1 CPN2 A4GALT DLD APOL1 ADGRB1 HSPA13 CBLN2 IGSF21 DKK3 MAN1A1 GLDN VSTM2A MAN1C1 GALNT6 CFHR3 NID1 SLITRK5 COCH CD109 DEFB1 ST6GALNAC1 VSIG4 MAD1L1 KIAA0319 SPEN PODXL2 PGK1 CTSS JAM2 SPOCK2 S100A6 NPDC1 GLG1 RYR3 CSTF3 PRKCSH EFNB1 SERPINE2 SIGLEC14 CTSH BRD10
